Source: Rummagene, which extracts columns of genes from supplementary tables. Genes are given as human symbols even where the study used another organism, and not in the table's order.

Genes (6): ATP5PF F2 F3 F5 F7 F8
Column: v1.xml-TABLE_2-Batches; v1.xml-TABLE_4-Runs; v1.xml-TABLE_8-Batch

Paper: PMC13669121
